Paper: PMC12288906
Source: Rummagene, which extracts columns of genes from supplementary tables. Genes are given as human symbols even where the study used another organism, and not in the table's order.

Column: jciinsight-10-190089-s010.pdf-2-MYH11
Genes (5): ACTA2, GAPDH, NEXN, TAGLN, CNN1
